Paper: PMC9312812
Source: Rummagene, which extracts columns of genes from supplementary tables. Genes are given as human symbols even where the study used another organism, and not in the table's order.

Column: biomolecules-12-00928.nxml--Tumor_Suppressor_Gene
Caption: 17 functional Hsp90 interactions with both kinase and non-kinase tumor suppressors have been discovered (**Table 1**)  Relationships of known tumor suppressor-Hsp90 interactionsATM KinaseBMPR1ABRCA1/2DBC2FBXW7FLCNIRF1LATS1/2LKB1NDRG2SYKTNFAIP3TP53TSC1TSC2VHLWT1
Genes (14): TSC2, IRF1, TP53, BMPR1A, NDRG2, TSC1, VHL, FBXW7, SYK, STK11, WT1, FLCN, TNFAIP3, RHOBTB2
